Paper: PMC4740989
Source: Rummagene, which extracts columns of genes from supplementary tables. Genes are given as human symbols even where the study used another organism, and not in the table's order.

Column: 13293_2016_Article_64.nxml--Unnamed_0
Caption: Of mammalian conserved MSY genes, nine (Eif2s3y, Zfy, Usp9y, Ddx3y, Uty, Ube**1**)  Conserved Y chromosome genes found in ratEIF2S3YZFYUSP9YDDX3YUTYUBE1YKDM5DRBMYSRY
Genes (7): DDX3Y KDM5D RBMY1A1 SRY USP9Y UTY ZFY
